Gene lists read by software from the paper's tables and supplementary files (Rummagene). Names were converted to human gene symbols, whatever the organism studied; row order is not kept.

Genes (34): HOXA1, HOXA10, HOXA11, HOXA2, HOXA4, HOXA5, HOXA6, HOXA7, HOXA9, HOXB13, HOXB2, HOXB3, HOXB4, HOXB5, HOXB6, HOXB7, HOXB9, HOXC10, HOXC11, HOXC13, HOXC4, HOXC5, HOXC6, HOXC8, HOXC9, HOXD1, HOXD10, HOXD11, HOXD12, HOXD13, HOXD3, HOXD4, HOXD8, HOXD9
Column: 41419_2022_5261_MOESM2_ESM.docx-0-Primer_name
Caption: method and normalized against GAPDH. Detailed information on primer sequencing is listed in Table S**1**  Supplementary Materials

Paper: PMC9508180
